Paper: PMC4126661
Source: Rummagene, which extracts columns of genes from supplementary tables. Genes are given as human symbols even where the study used another organism, and not in the table's order.

Column: pone.0103774.s009.xlsx-together-Unnamed_1; pone.0103774.s009.xlsx-together-Unnamed_35; pone.0103774.s009.xlsx-together-Unnamed_54
Caption: for a selection of top ranked genes confirmed the effects observed by RNA sequencing (**Table S3**)  qRT-PCR validation of differentially expressed genes between MALT1 and JΔM-CA, JΔM-RA and RACA respectively at 3 and 18 hrs of stimulation with PMA/Ionomycin. (XLSX)  Click here for additional data file
Genes (42): TNFRSF4, CXCL10, IL2RA, TBX21, IFNG, NFKBID, IL3, GZMB, SDC4, GBP2, CD226, IL23A, XCL2, CCR7, TNFAIP3, REL, NFKBIA, LIF, TNFSF14, RELB, EGR1, NINJ1, XIRP1, CCL20, CCL4L1, IER3, XCL1, PDCD1, CRTAM, MYC, CSF2, CXCL9, CCL3, CD82, BIRC3, CXCR4, LTA, NR4A3, BCL2L1, IL2, CXCL8, IL13

Column: pone.0103774.s010.xlsx-GSEA_NF-kB_geneset_Boston-Unnamed_1
Caption: and JΔM-RA cells at 3 and 18 hrs of stimulation (FDR<0.001) (Figure 7D and **Table S4**)  Gene set enrichment analysis of NF-κB target genes (Boston) in the pre-ranked sets of “differentially expressed genes” for JΔM-CA, JΔM-RA and RACA at 3 and 18 hrs of stimulation with P/I. (XLSX)  Click here for additional data file
Genes (165): VCAM1, CXCL3, CXCL10, IRF2, SELP, CDKN1A, GATA3, SH3BGRL, CCL3, CCL4, ICOS, GADD45B, ABCG8, TIFA, KLF10, REL, HSD11B2, EBI3, SELE, MYC, BCL3, BCL2A1, ENO2, ABCG5, PTGES, FSTL3, LCN2, DPYD, CCL2, PTX3, LTB, IL1RN, IRF4, GBP1, TNFRSF4, CXCL9, SNAI1, CYP27B1, SUPV3L1, HMGN1, TRPC1, BMI1, GNAI2, THBS1, PTHLH, BRCA2, TNIP1, FCGRT, WNT10B, NFKBIA, KCNK5, VIM, SDC4, NFKBIE, CCL22, SKP2, IL2RA, IFI44L, CCND1, STAT5A, SOD1, CCL1, FCER2, PPP5C, WT1, ERBB2, PIM1, CSF2, ALOX12, JUNB, COL1A2, MMP3, ADAM19, PTGS2, CD80, REV3L, IL1B, RAG2, CD48, CR2, CCND2, KCNN2, IL1A, S100A6, SLC3A2, C3, CCL23, BGN, PSME2, CYP7B1, CCL20, MMP1, IL2, CD83, PGLYRP1, HSD17B8, ZNF366, NOX1, TNFRSF9, IFNG, XDH, FTH1, IL12B, IL23A, RELB, BCL2L11, OXTR, NFKB1, FOS, TNFSF15, MDK, LAMB2, VEGFC, TAP1, PSMB9, TNFRSF1B, IER3, IRF1, TRAF1, S100A10, PTS, CEBPD, ASS1, FASLG, TACR1, UCP2, CAV1, TNC, CDK6, AHCTF1, CASP4, PLAU, UPK1B, CCND3, BMP4, PPARGC1B, BCL2L1, PSME1, INHBA, SOD2, B2M, TNFAIP3, IER2, IL10, IL12A, YY1, BNIP3, F3, CD274, IL13, CCR7, KRT5, TNFSF10, PLK3, IL6, ADORA2A, TERT, PRKCD, FAS, CD40LG, GZMB, LTA, CXCL8, S100A4, SLC16A1

Column: pone.0103774.s010.xlsx-GSEA_NF-kB_geneset_Boston-Unnamed_15
Genes (401): CD80, CD44, GCLM, EPHA1, SKP2, AHCTF1, KRT5, MUC2, PLAU, IDO1, TNC, VPS53, S100A6, HSD11B2, CSF3, DUSP1, GNRH2, DNASE1L2, CAV1, ABCC6, AFP, NOS2, F3, TAP1, CFLAR, LAMB2, HMGN1, PRL, SOX9, PTPN12, BMI1, PTEN, NR4A2, PPP5C, SLC3A2, CXCL10, CCL4, NOX1, LEF1, ENG, PAX8, BNIP3, COL1A2, GRIN2A, F8, TICAM1, PSMB9, SERPINA3, DMP1, CXCL1, TGM1, CXCL9, CCL5, FOS, CCL3, PDGFB, ASS1, TRPC1, PIK3CA, ABCA1, CCL23, NOD2, GSTP1, TERT, PTGIS, PRKCD, MYB, LGALS3, TLR9, FTH1, AQP4, F11R, KDM6B, EGFR, OXTR, CXCL3, MX1, NFKBIE, TFEC, VEGFC, IL12A, AGER, PLCD1, TAPBP, WT1, SLC6A6, THBS1, ADH1A, FCGRT, CIDEA, BLNK, CDKN1A, BAX, BCL2L11, CD3G, ERBB2, SOD1, IGFBP1, MYOZ1, EGR1, XDH, TRB, OPRM1, IL2RA, KLF10, ABCB9, BTK, RDH5, HAS1, LYZ, SAA2, OPN1SW, HAMP, CXCL6, RACK1, POMC, SDC4, TNFSF13B, IL1A, EBI3, LBP, MMP1, CDK6, PTGES, LIPG, TFPI2, CSF1, ANGPT1, CYP2E1, KLK3, PGK1, SNAI1, SELENOS, KRT6B, C2CD4A, FCER2, CTSL, CYP19A1, CDX1, IL6, ST6GAL1, CASP4, CD86, XIAP, CR2, ERVW-1, BCL2A1, ORM1, PGLYRP1, MAP4K1, GCNT1, EPO, HPSE, LCN2, MDK, B2M, CLDN2, SERPINE2, BMP4, IL27, NFKB1, PRKACA, GRM2, ABCG8, IL23A, TNFAIP3, KCNK5, IRF1, HLA-B, PDYN, SLC16A1, SUPV3L1, FABP6, EDN1, IFI44L, PGR, ASPH, APOD, INHBA, DEFB4A, CEBPD, CSF2, ADRA2B, TIFA, CHI3L1, PPARGC1B, DCTN4, YY1, PIGF, STAT5A, SCNN1A, ABCB4, ATP1A2, ICAM1, FSTL3, TNF, CALCB, CCL2, CCL19, NQO1, IER2, TNFRSF4, KRT15, AGT, ENO2, HGF, CCL28, TWIST1, ALOX5, FGF8, CCR7, VCAM1, CCL17, IL1B, TP53, BRCA2, CXCL11, CRP, G6PD, BGN, TNFRSF9, CXCR2, PTAFR, PIM1, SERPINA1, GRIN1, NCAM1, SERPINE1, S100A4, NFKB2, GAD1, RAG1, HMOX1, AICDA, IL15, FAS, TREM1, IER3, CYP7B1, AMH, MMP9, NOS1, FN1, PI3, SENP2, TNFAIP2, BCL2L1, WNT10B, PSME2, CD38, NRG1, AMACR, PTX3, UBE2M, AR, REL, IRF4, IRF2, HOXA9, LTB, APOBEC2, CD209, CXCL5, SPATA19, TNIP3, TRAF1, TGM2, MT3, PENK, ELF3, HBZ, BDNF, ART1, SLC11A2, KCNN2, IL11, SERPINB1, CREB3, ZNF366, IL9, IL2, MYLK, TF, G6PC1, APOE, TLR2, IFNG, UCP2, S100A10, RAG2, CYP27B1, ALOX12, ICOS, IL10, HSD17B8, ADORA2A, SPP1, GBP1, MADCAM1, PTHLH, TNIP1, SPI1, APOC3, ADAM19, KRT3, CXCR5, HSP90AA1, IGFBP2, IL1RN, BDKRB1, ARFRP1, RBBP4, CCL1, NR3C1, PIGR, MTHFR, BCL2, PRF1, SERPINA2, CD48, TNFSF10, IL17A, ABCB1, NFKBIA, RELB, SELP, CD83, MYC, FASLG, CD274, IL13, CCL22, TNFRSF1B, GZMB, MBP, NPY1R, CCR5, DIO2, TACR1, PSME1, PTS, SELE, CXCL8, GATA3, MMP3, RIPK2, BACE1, THBS2, PRDM1, CTSB, TNFSF15, LTF, CFB, NGF, CCND2, GUCY1A2, GNAI2, UGGT1, DPYD, CCND3, VIM, AKR1C1, NFKBIZ, PDE7A, KISS1, IFNB1, CALCA, CD40LG, KITLG, CCND1, GCLC, ABCG5, C4A, NLRP2, HBE1, TFF3, JUNB, GADD45B, PLK3, IL12B, SH3BGRL, PAFAH2, E2F3, UPP1, SOD2, ADORA1, SAA1, BCL3, OLR1, CCL15, CCL20, ST8SIA1, PTGS2, GJB1, REV3L, C3, UPK1B, LTA, BMP2, PYCARD, TRAF2

Column: pone.0103774.s007.xlsx-Sheet1-Gene
Caption: of 400mM HCL/600mM Tris pH7.5, and then used directly for PCR amplification (primers in **Table S1**)  Sequences of primer pairs used for qRT-PCR analysis. (XLSX)  Click here for additional data file
Genes (44): NR4A3, JUN, NFKBID, TNFAIP3, CSF2, MYC, CD82, IL3, SDC4, EGR1, LIF, IER3, TNFSF14, LTA, XIRP1, GZMB, CCL20, CCR7, GBP2, TNFRSF4, BCL2L1, CXCR4, TBX21, CCL4L1, CXCL9, IL2RA, CCL3, XCL2, XCL1, IL2, CD226, CRTAM, BIRC3, CXCL10, NFKBIA, RELB, PDCD1, REL, NINJ1, IL23A, CXCL8, IL13, MALT1, IFNG

Column: pone.0103774.s008.xlsx-gene_list_2_fold_change_q_0_001-Unnamed_1
Caption: false discovery rate (FDR) q<0.001 after 3 or 18 hrs of stimulation with P/I (**Table S2**)  Differentially expressed genes at 3 and 18 hrs of stimulation with PMA/Ionomycin in JΔM-CA, JΔM-RA and RACA vs MALT1 expressing cells with more than 2 fold change and FDR q<0,001. (XLSX)  Click here for additional data file
Genes (572): CLIP3, ATG14, ANXA1, TMEM132A, VSIR, MACIR, UXS1, IL21R, MTM1, CDKN1A, APOBEC3B, TSLP, IFIT3, TMEM98, FHDC1, ARC, DDIT4, SNTB2, ETV5, MAP4K5, DIXDC1, CCL4, EPHB6, FCGRT, GPR174, NT5E, RHOG, GDF10, EOMES, HMGCS1, ID1, KCNK1, BIRC3, PSMB9, CXCR4, GAB2, GNL3, DUSP6, H1-0, GNG4, BAZ2B, NPTX2, PARP14, IFNG, KLF10, PWP2, GADD45B, NABP1, TNFRSF9, SIK1, MRPL39, IL23A, IPCEF1, RESF1, PUS7, TSC22D3, NAMPT, PIM2, ALG2, CD37, PGM2L1, BMP2K, NPM1, SMC2, RAB9A, NECTIN3, HNRNPLL, TNFSF10, SNX9, RPS6KA2, LAPTM5, SLC12A7, COL1A1, TIAM1, CASP4, CNOT12, ADISSP, SRM, DNAJB11, MIX23, CXCL8, CYP26B1, DUT, CHEK1, IRX3, CLEC11A, SAPCD2, LHX2, FABP5, FASLG, IL2RB, EPHA3, TNF, FOSL1, RORA, ZC3H12A, AGK, MIF, HSP90B1, CTSG, PACSIN1, TFRC, FRY, MATK, TBX21, FAM162A, TFAP4, CHD7, SUN2, EED, IFFO2, PGBD5, MYO7B, IFIT1, LTB, BTLA, HOXB9, SELL, HEG1, RGS16, TRIM2, HSPA5, IFI30, MAF, GABARAPL1, ADAM19, SLAMF1, CD70, FNDC3B, CPM, CD55, MALT1, ARFGAP3, NXN, NATD1, SMARCA1, PREX2, EPAS1, AKNA, UHRF1, ELOVL7, KCNN4, ZBTB16, SYNGR3, ARL4C, AUTS2, SERPINB2, MFNG, CD48, UBE2J1, WDR43, ADAM9, RIN3, GLB1L2, TUBB2A, CD226, TAGLN2, RGS2, NFKBIA, TRIB1, MAGED4B, CR2, CTNNAL1, STK38L, GPT2, LTA, NR4A3, CRIM1, SFXN3, INA, PPA1, ZNF704, CCL3, NLRC3, BHLHE40, SNX20, RUBCNL, DUSP4, TRAT1, ARHGAP31, ZER1, PLEK, CXorf49B, CAMK4, RIMS3, AHCY, SHISA2, PDE4A, TRAP1, PKIA, CRTAM, SLAMF7, PDIA6, MAGED4, PTPN14, BMERB1, SIX6, EMP1, DOCK10, ELL2, GEM, PROX1, PBXIP1, EIF2AK3, STX11, CXCL10, MCM2, BCL2A1, ATF7IP, TXNDC5, ACSL6, NCOA2, SEMA7A, GCSH, RHBDD2, KCNA3, TRIM38, DKK2, LAYN, XCL1, ITGB7, PHTF1, LY6E, NDST3, IQGAP3, ATP10D, GALNT14, MYC, MT2A, F5, EEPD1, PDGFC, MINDY2, SRGN, CD96, SLC43A3, KLHL24, COL5A2, KLRC1, DTX1, ABTB2, GADD45A, ITPKB, TENT5C, NEGR1, IL3, C1QBP, TSC22D1, TBKBP1, USP12, TENT5A, ANTXR2, MMP10, PDLIM1, PUM3, ATP2B4, NBEA, PDIA4, CEMIP2, TPP1, REL, LZTS1, IMPDH2, LGALS1, AREG, IL4R, BOP1, SQLE, TESPA1, BCL2L1, XBP1, TBC1D4, ESYT2, HSPD1, FRMD4B, RGPD1, GZMB, TDRD9, TAP1, POLR3G, CD200, SGK1, ADAT2, ATP9A, SLC38A5, TLCD3A, VANGL2, PPP1R14B, HBEGF, MAP3K8, PECAM1, SLC43A2, GJC1, RUNX3, FAM174B, RANBP1, GAMT, C2CD4A, NEXN, POU2F2, KLRK1, EBF1, CCND3, LPIN2, NOLC1, CDC25A, HKDC1, RDH10, METTL1, AEN, GCSAML, SLC19A1, CTPS1, CXorf49, ARHGEF10, TRPS1, TSHZ3, SOCS3, AGPAT3, PSMG1, HSPG2, APOBEC3C, CXCL3, CAPG, CPNE7, GIMAP7, LRP11, GIMAP5, B3GALT6, TNFSF14, MCOLN2, POU2AF1, HSD11B2, FAS, XIRP1, SMIM11, PALD1, GLDC, ANXA5, TCP11L2, SECISBP2L, SELENOW, MYCN, BAG2, IRF1, SIRPG, ALDOC, CCL3L3, FAM216A, TBL1XR1, KBTBD7, GPR55, CARMIL3, ZYX, KSR2, EGR1, PSME1, TNFRSF1B, LRP2, PRDM8, IFRD2, ENTPD2, EMP3, JAK2, ENC1, TRIP13, SOX4, UBE2L6, LSP1, TRAF1, CPNE2, COBLL1, PGGHG, UBXN10, HPSE, CCL4L1, PBDC1, CADM1, CAMKV, LIF, AJUBA, KRT1, UCHL3, TGFBI, NINJ1, TLE1, SFMBT2, ISM1, DIMT1, UAP1L1, CD1A, CST7, CD38, IRF8, LAMP3, GPRIN1, CPD, STAT4, RGPD2, DNTT, RPL22L1, PI16, SLC17A9, SLIT1, NUDT19, DDN, SAMSN1, WDR3, NR1D2, LMO4, PSME2, PRR7, PAK1IP1, VCAM1, NOP14, CD9, PROK2, JUP, NFKBID, CLEC4D, SDF2L1, CCL4L2, HSPH1, MFSD2A, ARHGEF3, CCR9, CCND2, GUCY1B1, S100A10, ZNF165, ICOS, SLC4A8, YRDC, DHRS3, SPINK2, PIM3, XCL2, ZNF79, LRRC28, TM2D3, SLCO4A1, IL2, ACTN1, PLIN2, MAFB, GBP1, SLC39A10, HAPLN3, YBX1, SERPINE1, FCGBP, CHI3L2, LRP5, FERMT1, TNS3, GBP2, TNFSF9, EPB41L4B, GZMA, ZFP36L1, CCL3L1, BTG2, ARNT2, TRIM22, SMS, IL2RA, NDRG1, ADCY1, SLFN5, ZEB2, PRMT2IP, ANKLE1, CDC6, CAMK1D, CDC42EP3, HPRT1, C3AR1, SCG2, RASGEF1B, H1-10, TNFRSF4, SETD3, CHST2, TRMT6, RFFL, BMP4, ATP1B1, LBH, FLT1, SORD, IL17RA, FOXA1, SPARC, PLCL2, LYAR, ARMC9, COL6A2, TXNIP, SCARB1, SPRY2, PMP22, FST, ZBTB32, CH25H, NUCLEOLIN, KIF26B, NOP16, ITGA4, CCR4, DENND5A, KHDRBS3, CD28, CCNG2, FAM107B, GCHFR, SIT1, TP53INP1, CMSS1, MCTP1, NLN, IFI44L, CSF2, TTLL12, ARAP2, STK17B, PTGER4, IL1RN, ECE1, LONRF2, WDTC1, KIF1B, NPDC1, SIPA1, ATXN1, PLAU, CENPF, DOCK3, DNAH10, COL1A2, CCL20, SIRPB1, TNFRSF8, CDKN1B, ITK, POPDC1, CLSTN3, JAKMIP1, FERMT2, BRIX1, SLC2A3, SNX30, ZNF615, SLC6A9, TAP2, FAM241A, SDC4, MANF, MSH6, CDHR1, PLD6, PRDX4, PIK3R1, PDGFA, TTC24, GZMH, CCL22, DCHS1, HLF, PIM1, STAT5A, DUSP8, ADORA2A
